Paper: PMC9341065
Source: Rummagene, which extracts columns of genes from supplementary tables. Genes are given as human symbols even where the study used another organism, and not in the table's order.

Column: 12863_2022_1073_MOESM4_ESM.xls-Sheet1-Table_S4_Differentially_expressed_genes
Caption: From 2208 immune-related and autophagy-related genes (Table S3), a total of 65 DEGs (Table S**4**)  Additional file 4: Table S4. Differentially expressed genes
Genes (65): AOC1 ASB12 BAIAP2 C5AR2 CALML5 CD177 CD300LB CD96 CR1 CSF3R CTSE CTSV DEFB1 DSC1 DSG1 DSP DUSP4 EDAR FBXO17 FBXW10 FCAR FCGR3B FOLR3 FPR1 FTL GHR HPSE IL10 IL20RB IL34 IL36RN IL9R KIF26A KIF5C KRT1 LEAP2 MAPK12 MCEMP1 MEFV MMP9 MRC1 MUC15 MUC2 MUC21 NOD2 OLR1 PGLYRP3 PGLYRP4 PI3 POLR3G PRSS2 PTPRZ1 RASGRP4 RNF182 RNF217 S100A12 S100A7 S100A8 S100A9 SERPINB2 SFTPD SIGLEC15 SLPI TNFSF9 TREM1

Column: 12863_2022_1073_MOESM3_ESM.xls-Sheet1-Table_S3_2208_immune-related_and_autophagy-related_genes
Caption: From 2208 immune-related and autophagy-related genes (Table S**3**)  Additional file 3: Table S3. 2208 immune-related and autophagy-related genes
Genes (2095): A1BG AAAS AAMP ABCA13 ABCE1 ABI1 ABI2 ABL1 ABL2 ACAA1 ACLY ACP3 ACTB ACTG1 ACTR10 ACTR1A ACTR1B ACTR2 ACTR3 ADA2 ADAM10 ADAM17 ADAM8 ADAR ADGRE3 ADGRE5 ADGRG3 AGA AGER AGL AGPAT2 AHCYL1 AHSG AIM2 AIP AKT1 AKT2 AKT3 ALAD ALDH3B1 ALDOA ALDOC ALOX15 ALOX5 ALPK1 AMBRA1 AMPD3 ANAPC1 ANAPC10 ANAPC11 ANAPC13 ANAPC2 ANAPC4 ANAPC5 ANAPC7 ANO6 ANPEP ANXA1 ANXA2 AOC1 AP1B1 AP1G1 AP1M1 AP1M2 AP1S1 AP1S2 AP1S3 AP2A1 AP2A2 AP2B1 AP2M1 AP2S1 APAF1 APEH APOB APP APRT AREL1 ARF1 ARG1 ARHGAP45 ARHGAP9 ARIH1 ARIH2 ARL13B ARL8A ARMC8 ARPC1A ARPC1B ARPC2 ARPC3 ARPC4 ARPC5 ARSA ARSB ART1 ASAH1 ASB1 ASB10 ASB11 ASB12 ASB13 ASB14 ASB15 ASB16 ASB17 ASB18 ASB2 ASB3 ASB4 ASB5 ASB6 ASB7 ASB8 ASB9 ATAD3B ATF1 ATF2 ATG10 ATG101 ATG12 ATG13 ATG14 ATG16L1 ATG3 ATG4A ATG4B ATG4C ATG4D ATG5 ATG7 ATG9A ATG9B ATM ATOX1 ATP11A ATP11B ATP6AP2 ATP6V0A1 ATP6V0A2 ATP6V0A4 ATP6V0B ATP6V0C ATP6V0D1 ATP6V0D2 ATP6V0E1 ATP6V0E2 ATP6V1A ATP6V1B1 ATP6V1B2 ATP6V1C1 ATP6V1C2 ATP6V1D ATP6V1E1 ATP6V1E2 ATP6V1F ATP6V1G1 ATP6V1G2 ATP6V1G3 ATP6V1H ATP7A ATP8A1 ATP8B4 AZU1 B2M B4GALT1 BAIAP2 BATF BCAP31 BCL10 BCL2 BCL2L1 BCL2L11 BCL6 BECN1 BIN2 BIRC2 BIRC3 BIRC5 BLK BLMH BLNK BOLA2 BPI BPIFA1 BPIFA2 BPIFB1 BPIFB2 BPIFB4 BPIFB6 BRI3 BRK1 BRWD1 BST1 BST2 BTBD1 BTBD6 BTK BTLA BTN1A1 BTN2A1 BTN2A2 BTN3A1 BTN3A2 BTN3A3 BTNL2 BTNL8 BTNL9 BTRC C1QA C1QB C1QC C1R C1S C1orf35 C2 C3 C3AR1 C4A C4B C4BPA C4BPB C5 C5AR1 C5AR2 C6 C6orf120 C7 C8A C8B C8G C9 CA1 CAB39 CALM1 CALML5 CALR CAMK2A CAMK2B CAMK2D CAMK2G CAMP CAND1 CANT1 CANX CAP1 CAPN1 CAPZA1 CAPZA2 CAPZA3 CAPZB CARD11 CARD9 CASP1 CASP10 CASP2 CASP3 CASP4 CASP8 CASP9 CAT CBL CBLB CBLL2 CCL11 CCL19 CCL2 CCL20 CCL22 CCL3 CCL3L1 CCL4 CCL5 CCND1 CCNF CCR1 CCR2 CCR5 CCR6 CCT2 CCT8 CD101 CD14 CD160 CD177 CD180 CD19 CD1A CD1B CD1C CD1D CD200 CD200R1 CD207 CD209 CD22 CD226 CD247 CD27 CD274 CD28 CD300A CD300C CD300E CD300LB CD300LD CD300LF CD300LG CD33 CD34 CD36 CD3D CD3E CD3G CD4 CD40 CD40LG CD44 CD46 CD47 CD53 CD55 CD58 CD59 CD63 CD68 CD70 CD74 CD79A CD79B CD80 CD81 CD86 CD8A CD8B CD93 CD96 CD99 CDA CDC16 CDC20 CDC23 CDC26 CDC27 CDC34 CDC42 CDC50A CDH1 CDK13 CDKN1A CDKN1B CEACAM1 CEACAM3 CEACAM6 CEACAM8 CEBPD CENPE CEP290 CETN1 CFB CFD CFH CFHR1 CFHR2 CFHR3 CFHR4 CFHR5 CFI CFL1 CFP CFTR CGAS CHGA CHI3L1 CHIT1 CHMP2A CHMP2B CHMP3 CHMP4A CHMP4B CHMP4C CHMP6 CHMP7 CHRNB4 CHUK CIITA CISH CKAP4 CLCF1 CLEC10A CLEC12A CLEC2B CLEC2D CLEC4A CLEC4C CLEC4D CLEC4E CLEC4G CLEC5A CLEC6A CLEC7A CLTA CLTC CLU CMTM6 CNN2 CNPY3 CNTF CNTFR COL17A1 COL1A1 COL1A2 COL2A1 COL3A1 COLEC10 COLEC11 COLEC12 COMMD3 COMMD9 COPB1 COTL1 CPB2 CPN1 CPN2 CPNE1 CPNE3 CPPED1 CR1 CR2 CRACR2A CRCP CREB1 CREBBP CREG1 CRISP3 CRISPLD2 CRK CRKL CRLF1 CRLF2 CRP CRTAM CSF1 CSF1R CSF2 CSF2RA CSF2RB CSF3 CSF3R CSH1 CSK CSNK2A1 CSNK2A2 CSNK2B CST3 CSTB CTF1 CTLA4 CTNNB1 CTSA CTSB CTSC CTSD CTSE CTSF CTSG CTSH CTSK CTSL CTSO CTSS CTSV CTSZ CUL1 CUL2 CUL3 CUL5 CUL7 CXADR CXCL1 CXCL10 CXCL2 CXCL8 CXCR1 CXCR2 CYB5R3 CYBA CYBB CYFIP1 CYFIP2 CYLD CYSTM1 DAPP1 DBNL DCAF1 DCD DCTN1 DCTN2 DCTN3 DCTN4 DCTN5 DCTN6 DDOST DDX3X DDX41 DEFA1 DEFA3 DEFA4 DEFA5 DEFA6 DEFB1 DEFB103A DEFB104A DEFB105A DEFB106A DEFB107A DEFB108B DEFB109B DEFB110 DEFB112 DEFB113 DEFB114 DEFB115 DEFB116 DEFB118 DEFB119 DEFB121 DEFB123 DEFB124 DEFB125 DEFB126 DEFB127 DEFB128 DEFB129 DEFB130A DEFB130B DEFB131A DEFB132 DEFB134 DEFB135 DEFB136 DEFB4A DEGS1 DERA DET1 DGAT1 DHX36 DHX58 DHX9 DIAPH1 DNAJC13 DNAJC3 DNAJC5 DNASE1L1 DNM1 DNM2 DNM3 DOCK1 DOCK2 DOK3 DPP7 DSC1 DSG1 DSN1 DSP DTX3L DTX4 DUSP3 DUSP4 DUSP6 DUSP7 DYNC1H1 DYNC1I1 DYNC1I2 DYNC1LI1 DYNC1LI2 DYNLL1 DYNLL2 DYNLT1 DZIP3 EBI3 ECSIT EDA EDA2R EDAR EDARADD EEA1 EEF1A1 EEF2 EGR1 EIF2AK2 EIF4A1 EIF4A2 EIF4A3 EIF4E EIF4E2 EIF4E3 EIF4G1 EIF4G2 EIF4G3 ELANE ELK1 ELMO1 ELMO2 ELOB ELOC ENAH ENPP4 EP300 EPAS1 EPPIN EPX ERAP1 ERAP2 ERP44 EVL F13A1 F2 FABP5 FADD FAF2 FASLG FBXL12 FBXL13 FBXL14 FBXL15 FBXL16 FBXL18 FBXL19 FBXL20 FBXL22 FBXL3 FBXL4 FBXL5 FBXL7 FBXL8 FBXO10 FBXO11 FBXO15 FBXO17 FBXO2 FBXO21 FBXO22 FBXO27 FBXO30 FBXO31 FBXO32 FBXO4 FBXO40 FBXO41 FBXO44 FBXO6 FBXO7 FBXO9 FBXW10 FBXW11 FBXW12 FBXW2 FBXW4 FBXW5 FBXW7 FBXW8 FBXW9 FCAR FCER1A FCER1G FCER2 FCGR1A FCGR2A FCGR2B FCGR3A FCGR3B FCN1 FCN2 FCN3 FGA FGB FGF2 FGG FGL2 FGR FKBP1A FLG2 FLNA FLNB FLT3 FLT3LG FN1 FOLR3 FOS FOXO1 FOXO3 FPR1 FPR2 FRK FRMPD3 FSCN1 FTH1 FTL FUCA1 FUCA2 FUNDC1 FYB1 FYN FZR1 GAA GAB2 GABARAP GABARAPL1 GABARAPL2 GALNS GAN GATA3 GBP1 GBP2 GBP3 GBP4 GBP5 GBP6 GBP7 GCA GDI2 GFAP GGH GH1 GH2 GHDC GHR GLA GLB1 GLIPR1 GLMN GM2A GMFG GNLY GNS GOLGA7 GPI GPR84 GRAP2 GRB10 GRB2 GRN GSDMD GSDME GSN GSTA2 GSTO1 GSTP1 GUSB GYG1 GZMM H3C1 H3C15 HACE1 HAVCR2 HBB HCK HCST HDAC6 HEBP2 HECTD1 HECTD2 HECTD3 HECW2 HERC1 HERC2 HERC3 HERC4 HERC5 HERC6 HEXB HFE HGF HGSNAT HIF1A HK3 HLA-A HLA-B HLA-C HLA-DMA HLA-DMB HLA-DOA HLA-DOB HLA-DPA1 HLA-DPB1 HLA-DQA1 HLA-DQA2 HLA-DQB1 HLA-DQB2 HLA-DRA HLA-DRB1 HLA-DRB3 HLA-DRB4 HLA-DRB5 HLA-E HLA-F HLA-G HMGB1 HMOX1 HMOX2 HNRNPA2B1 HNRNPDL HNRNPF HP HPSE HRAS HRNR HSF1 HSP90AA1 HSP90AB1 HSP90B1 HSPA1A HSPA1B HSPA5 HSPA6 HSPA8 HSPA9 HTN1 HTN3 HUWE1 HVCN1 ICAM1 ICAM2 ICAM3 ICAM4 ICAM5 ICOS ICOSLG IDH1 IFI16 IFI27 IFI30 IFI35 IFI6 IFIH1 IFIT1 IFIT2 IFIT3 IFIT5 IFITM1 IFITM2 IFITM3 IFNA1 IFNA10 IFNA14 IFNA16 IFNA17 IFNA2 IFNA21 IFNA4 IFNA5 IFNA6 IFNA7 IFNA8 IFNAR1 IFNAR2 IFNB1 IFNG IFNGR1 IFNGR2 IFNL1 IFNL2 IFNL3 IFNLR1 IFT88 IGF2R IGH IGL IGLL5 IKBKB IKBKE IKBKG IL10 IL10RA IL10RB IL11 IL11RA IL12A IL12B IL12RB1 IL12RB2 IL13 IL13RA1 IL13RA2 IL15 IL15RA IL16 IL17A IL17C IL17F IL17RA IL17RB IL17RC IL17RE IL18 IL18BP IL18R1 IL18RAP IL19 IL1A IL1B IL1R1 IL1R2 IL1RAP IL1RAPL1 IL1RN IL2 IL20 IL20RA IL20RB IL21 IL21R IL22 IL22RA1 IL22RA2 IL23A IL23R IL24 IL25 IL26 IL27 IL27RA IL2RA IL2RB IL2RG IL3 IL31 IL31RA IL32 IL33 IL33R IL34 IL36A IL36B IL36G IL36R IL36RN IL37 IL38 IL3RA IL4 IL4R IL5 IL5RA IL6 IL6R IL6ST IL7 IL7R IL9 IL9R ILF2 IMPDH1 IMPDH2 INPP5D INPPL1 IP6K2 IQGAP1 IQGAP2 IRAG2 IRAK1 IRAK2 IRAK3 IRAK4 IRF1 IRF2 IRF3 IRF4 IRF5 IRF6 IRF7 IRF8 IRF9 IRS1 IRS2 ISG15 ISG20 IST1 ITCH ITGA4 ITGAL ITGAM ITGAV ITGAX ITGB1 ITGB2 ITGB5 ITGB7 ITK ITLN1 ITPR1 ITPR2 ITPR3 JAK1 JAK2 JAK3 JAML JUN JUNB JUP KBTBD13 KBTBD6 KBTBD7 KBTBD8 KCMF1 KCNAB2 KCTD6 KCTD7 KEAP1 KIF11 KIF15 KIF18A KIF20A KIF22 KIF23 KIF26A KIF2A KIF2B KIF2C KIF3A KIF3B KIF3C KIF4A KIF4B KIF5A KIF5B KIF5C KIFAP3 KIR2DL1 KIR2DL2 KIR2DL3 KIR2DL4 KIR2DS1 KIR2DS2 KIR2DS4 KIR2DS5 KIR3DL1 KIR3DL2 KIR3DS1 KLC1 KLC2 KLC3 KLC4 KLHL11 KLHL13 KLHL2 KLHL20 KLHL21 KLHL22 KLHL25 KLHL3 KLHL41 KLHL42 KLHL5 KLHL9 KLRB1 KLRC1 KLRC2 KLRD1 KLRF1 KLRG1 KLRK1 KPNA1 KPNA2 KPNA3 KPNA4 KPNA5 KPNA7 KPNB1 KRAS KRT1 LAG3 LAIR1 LAIR2 LAMA5 LAMP1 LAMP2 LAMTOR1 LAMTOR2 LAMTOR3 LAMTOR4 LAMTOR5 LAT LAT2 LBP LCK LCN2 LCP1 LCP2 LEAP2 LGALS3 LGALS9 LGMN LIF LIFR LILRA1 LILRA2 LILRA3 LILRA4 LILRA5 LILRA6 LILRB1 LILRB2 LILRB3 LILRB4 LILRB5 LIMK1 LMNB1 LMO7 LNPEP LNX1 LONRF1 LPCAT1 LPO LRG1 LRR1 LRRC41 LRRC7 LRRFIP1 LRSAM1 LTA LTA4H LTB LTBR LTF LTN1 LY86 LY96 LYN LYZ MADCAM1 MAGT1 MALT1 MAN2B1 MANBA MAOA MAP1LC3A MAP1LC3B MAP1LC3C MAP2K1 MAP2K3 MAP2K4 MAP2K6 MAP2K7 MAP3K1 MAP3K14 MAP3K3 MAP3K7 MAP3K8 MAPK1 MAPK10 MAPK11 MAPK12 MAPK13 MAPK14 MAPK3 MAPK7 MAPK8 MAPK9 MAPKAP1 MAPKAPK2 MAPKAPK3 MASP1 MASP2 MAVS MBL2 MCEMP1 MCL1 MEF2A MEF2C MEFV MEX3C MFN1 MFN2 MGAM MGRN1 MGST1 MIB2 MICA MICB MID1 MIF MKRN1 MLEC MLST8 MME MMP1 MMP2 MMP25 MMP3 MMP8 MMP9 MNDA MOSPD2 MPO MRC1 MRC2 MRE11 MS4A2 MS4A3 MSN MT2A MTAP MTERF3 MTMR14 MTMR3 MTOR MUC1 MUC12 MUC13 MUC15 MUC16 MUC17 MUC19 MUC2 MUC20 MUC21 MUC3A MUC3B MUC4 MUC5AC MUC5B MUC6 MUC7 MUCL1 MVB12A MVB12B MVP MX1 MX2 MYC MYD88 MYH2 MYH9 MYLIP MYO10 MYO1C MYO5A MYO9B NANOG NAPRT NBEAL2 NBR1 NCAM1 NCF1 NCF2 NCF4 NCK1 NCKAP1 NCKAP1L NCKIPSD NCOR2 NCR1 NCR2 NCR3 NCR3LG1 NCSTN NDC1 NDN NDUFC2 NECTIN2 NEDD4 NEDD4L NEU1 NF2 NFAM1 NFASC NFATC1 NFATC2 NFATC3 NFKB1 NFKB2 NFKBIA NFKBIB NFKBIE NHLRC3 NIT2 NKIRAS1 NKIRAS2 NLRC3 NLRC4 NLRC5 NLRP1 NLRP3 NLRP4 NLRX1 NME2 NOD1 NOD2 NOS1 NOS2 NOS3 NPC2 NPDC1 NPEPPS NRAS NUP107 NUP133 NUP153 NUP155 NUP160 NUP188 NUP205 NUP210 NUP214 NUP35 NUP37 NUP42 NUP43 NUP50 NUP54 NUP58 NUP62 NUP85 NUP88 NUP93 NUP98 OAS1 OAS2 OAS3 OASL OLFM4 OLR1 OPRD1 OPRM1 ORAI1 ORAI2 ORM1 ORM2 ORMDL3 OSBPL1A OSCAR OSM OSMR OSTF1 OTUD5 P2RX1 P2RX7 P4HB PA2G4 PADI2 PAFAH1B2 PAG1 PAK1 PAK2 PAK3 PANX1 PARK7 PCBP2 PCNT PDAP1 PDCD1 PDCD1LG2 PDCD4 PDE12 PDIA3 PDPK1 PDXK PDZD11 PECAM1 PELI1 PELI2 PELI3 PEX5 PFKL PGAM1 PGAM5 PGLYRP1 PGLYRP2 PGLYRP3 PGLYRP4 PGM1 PGM2 PGRMC1 PI3 PIANP PIAS1 PIGR PIK3AP1 PIK3C3 PIK3CA PIK3CB PIK3CD PIK3R1 PIK3R2 PIK3R3 PIK3R4 PILRA PILRB PIM1 PIN1 PINK1 PITPNA PJA1 PJA2 PKM PKP1 PLA2G2A PLA2G6 PLAC8 PLAU PLAUR PLCG1 PLCG2 PLD1 PLD2 PLD3 PLD4 PLEKHO2 PLIN2 PLIN3 PLPP4 PLPP5 PML PNP POLR1C POLR1D POLR2E POLR2F POLR2H POLR2K POLR2L POLR3A POLR3B POLR3C POLR3D POLR3E POLR3F POLR3G POLR3GL POLR3H POLR3K POM121 POM121C POMC POU2F1 PPBP PPIA PPIE PPL PPM1B PPP2CA PPP2CB PPP2R1A PPP2R1B PPP2R5A PPP2R5B PPP2R5C PPP2R5D PPP2R5E PPP3CA PPP3CB PPP3R1 PRCP PRDX4 PRDX6 PRG2 PRG3 PRKAA1 PRKAA2 PRKAB1 PRKAB2 PRKACA PRKACB PRKACG PRKAG1 PRKAG2 PRKAG3 PRKCB PRKCD PRKCE PRKCQ PRKCSH PRKDC PRKG1 PRKN PRL PRLR PROS1 PRR5 PRSS2 PRSS3 PRTN3 PSAP PSEN1 PSMA1 PSMA2 PSMA3 PSMA4 PSMA5 PSMA6 PSMA7 PSMA8 PSMB1 PSMB10 PSMB11 PSMB2 PSMB3 PSMB4 PSMB5 PSMB6 PSMB7 PSMB8 PSMB9 PSMC1 PSMC2 PSMC3 PSMC4 PSMC5 PSMC6 PSMD1 PSMD10 PSMD11 PSMD12 PSMD13 PSMD14 PSMD2 PSMD3 PSMD4 PSMD5 PSMD6 PSMD7 PSMD8 PSMD9 PSME1 PSME2 PSME3 PSME4 PSMF1 PSTPIP1 PTAFR PTEN PTGES2 PTGS2 PTK2 PTK2B PTPN1 PTPN11 PTPN12 PTPN13 PTPN14 PTPN18 PTPN2 PTPN20 PTPN22 PTPN23 PTPN4 PTPN5 PTPN6 PTPN7 PTPN9 PTPRB PTPRC PTPRJ PTPRN2 PTPRZ1 PTX3 PVR PYCARD PYGB PYGL QPCT QSOX1 RAB10 RAB14 RAB18 RAB24 RAB27A RAB31 RAB37 RAB3A RAB3D RAB44 RAB4B RAB5B RAB5C RAB6A RAB7A RAB9B RAC1 RAC2 RACGAP1 RAE1 RAET1E RAF1 RAG1 RAG2 RALA RANBP2 RAP1A RAP1B RAP1GAP RAP1GAP2 RAP2B RAP2C RAPGEF1 RAPGEF3 RAPGEF4 RASGRP1 RASGRP2 RASGRP3 RASGRP4 RB1CC1 RBBP6 RBCK1 RBSN RBX1 RCHY1 REG3A REG3G REL RELA RELB RETN RHEB RHOA RHOF RHOG RHOU RICTOR RIGI RILP RIPK1 RIPK2 RIPK3 RLIM RNASE1 RNASE2 RNASE3 RNASE6 RNASE7 RNASE8 RNASEL RNASET2 RNF111 RNF114 RNF115 RNF123 RNF125 RNF126 RNF130 RNF135 RNF138 RNF14 RNF144B RNF182 RNF19A RNF19B RNF213 RNF216 RNF217 RNF220 RNF25 RNF34 RNF4 RNF41 RNF6 RNF7 RO60 ROCK1 RORA RORC RPLP0 RPS27A RPS6KA1 RPS6KA2 RPS6KA3 RPS6KA5 RPTOR RRAGA RRAGB RRAGC RRAGD RSAD2 S100A1 S100A11 S100A12 S100A7 S100A7A S100A8 S100A9 S100B S100P S1PR1 SAA1 SAMHD1 SAR1B SARM1 SCAMP1 SDC1 SDCBP SEC13 SEC22B SEC23A SEC24A SEC24B SEC24C SEC24D SEC31A SEC61A1 SEC61A2 SEC61B SEC61G SEH1L SELL SEM1 SEMG1 SERPINA1 SERPINA3 SERPINB1 SERPINB10 SERPINB12 SERPINB2 SERPINB3 SERPINB6 SERPING1 SFTPA1 SFTPA2 SFTPD SH2B1 SH2B3 SH2D1A SH2D1B SH3GL2 SH3KBP1 SH3RF1 SHC1 SIAH1 SIAH2 SIGIRR SIGLEC1 SIGLEC10 SIGLEC11 SIGLEC12 SIGLEC14 SIGLEC15 SIGLEC16 SIGLEC5 SIGLEC6 SIGLEC7 SIGLEC8 SIGLEC9 SIKE1 SIPA1 SIRPA SIRPB1 SKP1 SKP2 SLA SLA2 SLAMF6 SLAMF7 SLC11A1 SLC15A4 SLC27A2 SLC2A3 SLC2A5 SLC38A9 SLC44A2 SLCO4C1 SLPI SMAD3 SMARCA4 SMURF1 SMURF2 SNAP23 SNAP25 SNAP29 SNRPA1 SOCS1 SOCS2 SOCS3 SOCS5 SOCS6 SOD1 SOD2 SOS1 SOS2 SOX2 SP100 SPSB1 SPSB2 SPSB4 SPTAN1 SPTBN2 SQSTM1 SRC SRP14 STAT1 STAT2 STAT3 STAT4 STAT5A STAT5B STAT6 STBD1 STIM1 STING1 STK10 STK11IP STOM STUB1 STX1A STX3 STX4 STXBP2 SUGT1 SUMO1 SURF4 SVIP SYK SYNGR1 TAB1 TAB2 TAB3 TALDO1 TANK TAP1 TAP2 TAPBP TARM1 TAX1BP1 TBC1D10C TBK1 TCIRG1 TCN1 TCP1 TEC TGFB1 THEM4 THOP1 TICAM1 TICAM2 TIFA TIMP1 TIMP2 TIRAP TKFC TLR1 TLR10 TLR2 TLR3 TLR4 TLR5 TLR6 TLR7 TLR8 TLR9 TMBIM1 TMC6 TMEM179B TMEM63A TMT1A TNF TNFAIP3 TNFAIP6 TNFRSF11A TNFRSF11B TNFRSF12A TNFRSF13B TNFRSF13C TNFRSF14 TNFRSF17 TNFRSF18 TNFRSF1A TNFRSF1B TNFRSF25 TNFRSF4 TNFRSF6B TNFRSF8 TNFRSF9 TNFSF11 TNFSF12 TNFSF13 TNFSF13B TNFSF14 TNFSF15 TNFSF18 TNFSF4 TNFSF8 TNFSF9 TNIP2 TOLLIP TOM1 TOMM20 TOMM22 TOMM40 TOMM5 TOMM6 TOMM7 TOMM70 TP53 TPP2 TPR TRAF2 TRAF3 TRAF6 TRAF7 TRAIP TRAPPC1 TRAT1 TREM1 TREM2 TREML1 TREML2 TREML4 TREX1 TRIB3 TRIM10 TRIM11 TRIM14 TRIM17 TRIM2 TRIM21 TRIM22 TRIM25 TRIM26 TRIM29 TRIM3 TRIM31 TRIM32 TRIM34 TRIM35 TRIM36 TRIM37 TRIM38 TRIM39 TRIM4 TRIM41 TRIM45 TRIM46 TRIM48 TRIM5 TRIM50 TRIM56 TRIM6 TRIM62 TRIM63 TRIM68 TRIM69 TRIM71 TRIM8 TRIM9 TRIP12 TRPC1 TRPM2 TSC1 TSC2 TSG101 TSLP TSPAN14 TTR TUBA1A TUBA1B TUBA1C TUBA3C TUBA3D TUBA3E TUBA4A TUBA4B TUBA8 TUBAL3 TUBB TUBB1 TUBB2A TUBB2B TUBB3 TUBB4A TUBB4B TUBB6 TUBB8 TUBB8B TWIST1 TXK TXLNA TXN TXNDC5 TXNIP TYK2 TYROBP UBA1 UBA3 UBA5 UBA52 UBA6 UBA7 UBAC1 UBAP1 UBB UBC UBE2A UBE2B UBE2C UBE2D1 UBE2D2 UBE2D3 UBE2D4 UBE2E1 UBE2E2 UBE2E3 UBE2F UBE2G1 UBE2G2 UBE2H UBE2J1 UBE2J2 UBE2K UBE2L3 UBE2L6 UBE2M UBE2N UBE2O UBE2Q1 UBE2Q2 UBE2R2 UBE2S UBE2U UBE2V1 UBE2V2 UBE2W UBE2Z UBE3A UBE3B UBE3C UBE3D UBE4A UBOX5 UBR1 UBR2 UBR4 UFL1 ULBP1 ULBP3 ULK1 UNC13D UNC93B1 UNKL USP18 USP30 UVRAG VAMP2 VAMP3 VAMP7 VAMP8 VAPA VASP VAT1 VAV1 VAV2 VAV3 VCAM1 VCL VCP VDAC1 VEGFA VHL VIM VNN1 VPS28 VPS35L VPS37A VPS37B VPS37C VPS37D VRK3 VTN WAS WASF1 WASF2 WASF3 WASL WDR45 WDR45B WIPF1 WIPF2 WIPF3 WIPI1 WIPI2 WSB1 WWP1 XAF1 XDH XRCC5 XRCC6 YES1 YPEL5 YWHAB YWHAZ ZAP70 ZBP1 ZBTB16 ZEB1 ZNRF1 ZNRF2
